Paper: PMC4130548
Source: Rummagene, which extracts columns of genes from supplementary tables. Genes are given as human symbols even where the study used another organism, and not in the table's order.

Column: pone.0104396.s008.xlsx-Sheet1-Gene
Caption: molecular inversion probes (MIPs) to perform targeted resequencing [57]–[59] of 16 loci (95 kbp) (**Table S5**)  Gene selected for targeted resequencing. (XLSX)  Click here for additional data file
Genes (14): DST BTNL2 IL13 CTNNA3 IL27RA IL25 CTLA4 IL33 TRPM4 MUC12 TTLL1 MASP1 SELP SLC24A1

Column: pone.0104396.s009.xlsx-Sheet1-geneList
Caption: and 12 indels result in a predicted frameshift in the protein open reading frame (**Table S6**)  SNVs and indels identified in targeted resequencing. Coordinates are in build hg19 of the human reference genome. MAF = minor allele frequency; HWE = Hardy Weinberg Equilibrium p-value; OR = odds ratio; VALIDATION_STATUS = results of Sanger sequencing validation.(XLSX)  Click here for additional data file
Genes (21): MASP1 OR4C16 OR4C11 CTLA4 OR4P4 IL33 OR4C15 IL25 OR4C6 IL13 DST VWA7 TRPM4 CTNNA3 SELP BTNL2 TTLL2 OR4S2 MUC12 IL27RA SLC24A1

Column: pone.0104396.s010.xlsx-Sheet1-Unnamed_1
Caption: ancestry, to determine whether there was a potential involvement of coding variation with asthma (**Table S7**)  Results of transcript level association. Results are shown for SKAT-O test using either all protein-altering variation or filtering for rare variants with a GERP score >3.(XLSX)  Click here for additional data file
Genes (20): OR4C16 OR4C15 IL33 VWA7 IL27RA MUC12 IL25 IL13 TTLL2 TRPM4 OR4C11 DST CTNNA3 SELP OR4C6 MASP1 SLC24A1 BTNL2 OR4P4 OR4S2

Column: pone.0104396.s005.xlsx-Sheet1-gene
Caption: Applying these filters left us with 18 nonsense, 5 splice-site, and 23 frameshift mutations (**Table S2**)  Gene-disruptive SNVs and indels observed in the genomes from individuals with asthma. Coordinates are in build hg18 of the human reference genome. Hutterite frequency and p-value for association to asthma were determined by genotyping variants in a larger sample of Hutterites (N∼1400). Frequencies for the 1000 Genomes Project European populations are from the Phase I dataset (CEU = individuals of Northern and Western European ancestry living in Utah; FIN = individuals from Finland of Finnish ancestry; GBR = individuals of British ancestry living in England and Scotland; TSI = individuals of Toscani ancestry living in Italy).(XLSX)  Click here for additional data file
Genes (29): OR56A5 ZNF875 ZBED8L LAMB4 PNPLA7 FAM186A WDR87 TMC2 VWA7 OPRM1 EFR3A HYKK SLC24A1 DST KNG1 NLRP13 EXO5 PTGER3 CALHM5 POU2AF2 LIMCH1 STARD6 RNF19B ABCA13 RNF133 MYBPC3 OR52N1 TTC33 PXDN
